Paper: PMC7935900
Gene lists read by software from the paper's tables and supplementary files (Rummagene). Names were converted to human gene symbols, whatever the organism studied; row order is not kept.

Column: 41467_2021_21804_MOESM3_ESM.xlsx-Sheet1-Supplementary_Data_1_CD8_T_cell_exhausion_signature
Caption: in bulk tumor samples, we analyzed the single-cell transcriptome data of 5063 HCC-associated T cells**1**  Supplementary Data 1
Genes (76): ACP5, ADGRG1, AFAP1L2, AKAP5, BST2, CCL3, CCND2, CD27, CD2BP2, CD38, CD63, CHST12, CREM, CSF1, CTLA4, CTSD, CXCL13, CXCR6, DUSP4, ENTPD1, FKBP1A, FUT8, GALM, GZMB, HAVCR2, HLA-DMA, HLA-DRA, HMGN3, ICOS, ID3, IFI35, IFNG, IGFLR1, IL2RB, ITGAE, ITM2A, LAG3, LAYN, LYST, MS4A6A, MTHFD1, MTHFD2, MYO1E, MYO7A, NAB1, NDFIP2, PARK7, PDCD1, PHLDA1, PKM, PRDM1, PRDX5, PRF1, PRKAR1A, RAB27A, RALGDS, RGS1, RGS2, SARDH, SIRPG, SNAP47, SNX9, STAT3, SYNGR2, TIGIT, TNFRSF1B, TNFRSF9, TOX, TPI1, TRAFD1, UBE2F, VAPA, VCAM1, WARS1, WHRN, YARS1

Column: 41467_2021_21804_MOESM8_ESM.xlsx-Fig_2c-AMD1
Genes (9): AHCY, BHMT, BHMT2, ENOPH1, GNMT, MTAP, SMS, SRM, TAT

Column: 41467_2021_21804_MOESM4_ESM.xlsx-Sheet1-Supplementary_Data_2_List_of_the_differentially_exprssed_genes_among_exhaustion_classes
Caption: we analyzed the single-cell transcriptome data of 5063 HCC-associated T cells10 (GSE98638) and identified 8**2**  Supplementary Data 2
Genes (1320): A1BG, A1CF, A2M, AACS, AAGAB, ABCA6, ABCA9, ABCB11, ABCC1, ABCC5, ABCC6, ABCD2, ABHD14B, ABR, ABTB2, ACAA1, ACAD11, ACADSB, ACADVL, ACAP1, ACAP2, ACER3, ACO1, ACOT12, ACOX2, ACTL6A, ACTR2, ACTR3, ACY1, ADAM12, ADAM17, ADAM20, ADAM28, ADAM9, ADAT1, ADCY7, ADGRE2, ADGRG1, ADH1A, ADH1B, ADH1C, ADH4, ADH5, ADH6, ADI1, AFG1L, AGAP2, AGRN, AGTRAP, AGXT, AHSG, AIF1, AK3, AKAP5, AKNA, ALAD, ALAS1, ALDH2, ALDH3B1, ALDH8A1, ALDOA, ALDOB, ALKBH7, ALOX5AP, AMBP, AMDHD1, AMPD3, AMZ2, ANG, ANGPTL3, ANKRD40, ANLN, ANXA2, ANXA5, ANXA6, AOAH, AOC3, AP1S2, AP1S3, AP2M1, APMAP, APOA1, APOA2, APOA5, APOB, APOBEC3D, APOBEC3F, APOBEC3G, APOC1, APOC2, APOC3, APOE, APOF, AQP9, AR, ARF3, ARG1, ARHGAP11B, ARHGAP15, ARHGAP25, ARHGDIB, ARHGEF6, ARL13B, ARL16, ARL4C, ARMC9, ARPC2, ASAH1, ASAP1, ASGR1, ASGR2, ASL, ASMTL, ASS1, ATP1A1, ATP1B3, ATP2B2, ATP2C1, ATP6AP2, ATP6V1A, ATP7A, ATP7B, ATP8A1, AVIL, AZGP1, B2M, B3GALNT1, B3GNT5, B4GALT5, BAK1, BARD1, BBX, BCAS2, BCKDHB, BCL10, BDH1, BHLHE41, BHMT, BHMT2, BIN2, BLOC1S1, BLVRA, BPGM, BTBD1, BTBD8, BTF3L4, BTK, BTLA, BTN2A1, BTN2A2, BTN3A2, BTN3A3, BUB1, C12orf75, C1QB, C1QC, C1QTNF6, C1RL, C1orf115, C1orf53, C2orf42, C2orf72, C3orf52, C4BPA, C4BPB, C5, C6orf120, C8B, C9orf43, CA5A, CALCOCO1, CALU, CAMSAP2, CAMSAP3, CAP1, CAPZA1, CARD16, CASP1, CAT, CBFB, CBS, CBX1, CCDC125, CCDC126, CCDC142, CCDC43, CCDC69, CCL14, CCL16, CCL28, CCL3, CCL4, CCL4L1, CCL5, CCND2, CCR2, CCR7, CCT6A, CCZ1, CCZ1B, CD180, CD2, CD22, CD226, CD27, CD300LF, CD37, CD38, CD3D, CD3E, CD3G, CD47, CD48, CD5, CD53, CD58, CD59, CD5L, CD6, CD63, CD69, CD72, CD74, CD79A, CD80, CD84, CD86, CD8A, CD96, CDC25B, CDC34, CDC37L1, CDC42, CDC7, CDK2AP1, CDKL1, CDNF, CDO1, CECR2, CELF2, CENPI, CENPL, CEP126, CEP135, CEP41, CEP55, CEP85, CEP97, CERS4, CETP, CFB, CFH, CFHR1, CFHR2, CFHR3, CFHR4, CFI, CGNL1, CHAD, CHAF1B, CHDH, CHEK1, CHMP3, CHPT1, CHRFAM7A, CHRNA5, CIITA, CIP2A, CISD3, CISH, CLCN2, CLDN14, CLDN15, CLDN4, CLEC5A, CLEC7A, CLNK, CLSTN1, CLSTN3, CLTC, CLYBL, CNPY4, COBL, COBLL1, COG3, COL11A1, COL18A1, COL1A2, COMMD8, COPG2, CORO1A, CPB2, CPN1, CPN2, CPS1, CR1, CRADD, CRTAM, CRY2, CRYL1, CSF1, CSF2RB, CST7, CTLA4, CTSC, CTSS, CTTNBP2NL, CUEDC1, CXCL10, CXCL8, CXCL9, CXCR4, CXCR6, CXorf65, CYB5A, CYB5D2, CYBB, CYGB, CYLD, CYP27A1, CYP2C9, CYP2E1, CYP2J2, CYP3A43, CYP4A11, CYP4A22, CYP4F3, CYP8B1, CYRIB, CYTH3, CYTIP, DAB2, DAD1, DAGLB, DAO, DBR1, DCAF11, DCANP1, DCK, DCLRE1B, DCP1B, DCUN1D5, DCXR, DDIAS, DDR1, DDX5, DENND2D, DENND3, DEPDC1, DGAT2, DHRS12, DHTKD1, DHX40, DIAPH1, DLC1, DMGDH, DMXL2, DNAH1, DNAJC13, DNAJC25, DNAL1, DNASE1L3, DOCK2, DOCK8, DRAM1, DRAM2, DSTN, DUSP16, DUSP18, DYNC1H1, DYNC1LI2, DYNC2H1, DYNC2LI1, DYNLT2B, E2F3, E2F7, ECM2, ECSIT, ECT2, EED, EEF1AKMT1, EEF1E1, EEIG2, EFCAB7, EFHC1, EHF, ELF4, ELL2, ELL3, ELOVL1, EME1, EMP3, ENO1, ENO2, ENOPH1, ENPP1, EOMES, EPB41L3, EPB41L4B, EPHX2, EPM2A, EPSTI1, ERO1A, ERRFI1, ETFB, ETFDH, ETNK2, EVA1A, EVI2B, EXOC1, EXOC3L4, F10, F11, F12, F13B, F2, F5, F7, F9, FABP1, FAM107A, FAM171B, FAM199X, FAM220A, FAM227A, FAM76A, FANCF, FANCI, FAR1, FAXDC2, FBP1, FBXL2, FBXO38, FCER1G, FCGBP, FCGR1A, FCGR2A, FCGR2C, FCGR3A, FCGR3B, FCGRT, FCMR, FCRL1, FCRL3, FERMT2, FETUB, FGA, FGB, FGD2, FGG, FGL2, FKBP9, FMN1, FNBP1L, FOXA2, FOXA3, FOXO1, FOXRED1, FPR3, FTCD, FUBP1, FUNDC1, FUOM, FYB1, FYN, G6PC1, G6PC3, GALT, GAMT, GAS2L3, GBP1, GBP3, GBP4, GBP5, GCA, GCDH, GCNT3, GCSH, GDAP2, GDPD1, GDPD4, GFOD1, GFRA1, GFRA2, GGCT, GIMAP1-GIMAP5, GIMAP2, GIMAP4, GJB1, GJC3, GLMN, GLT1D1, GLTPD2, GLUD1, GLYCTK, GMFG, GNA13, GNAI3, GNB1, GNB4, GNG2, GNMT, GPD2, GPER1, GPLD1, GPNMB, GPR171, GPR174, GPR18, GPR183, GPR65, GPSM2, GPT2, GPX8, GRAP2, GRB2, GRHPR, GRN, GSDMB, GSK3B, GYS2, GZMA, GZMH, GZMK, H2AC6, H2BC18, H2BC21, H2BC5, H2BC9, H3-3B, H3C10, H4C15, H4C5, H4C8, HAAO, HAO1, HAUS2, HAVCR2, HCLS1, HDHD3, HEATR6, HFE, HGD, HGFAC, HIF1A, HIKESHI, HIPK1, HIPK3, HJV, HLA-A, HLA-B, HLA-C, HLA-DMA, HLA-DMB, HLA-DOA, HLA-DPA1, HLA-DPB1, HLA-DQA1, HLA-DQA2, HLA-DQB1, HLA-DQB2, HLA-DRA, HLA-DRB1, HLA-DRB4, HLA-E, HLA-F, HLA-G, HLF, HMGCS2, HMGN4, HMOX1, HNF1A, HNF4A, HNMT, HP, HP1BP3, HPD, HPN, HPR, HPS3, HPX, HRG, HS3ST3A1, HS3ST3B1, HSD17B4, HSPA13, HSPA6, ICMT, ICOS, IDNK, IDO1, IFI30, IFNLR1, IFT56, IFT57, IFT80, IGF1, IGFBP1, IGSF6, IKZF1, IKZF3, IL10RA, IL11RA, IL12RB2, IL18, IL18BP, IL18RAP, IL2RB, IL2RG, IL6R, INPP5D, INSR, INTS2, INTS6L, IPCEF1, IQCE, IQCK, IQGAP1, IQGAP2, IQSEC1, IRAG2, IRF4, IRF8, IRS1, ISOC1, IST1, ITGA1, ITGA3, ITGA4, ITGAL, ITGAM, ITGAV, ITGB1, ITGB2, ITGB3BP, ITIH1, ITIH2, ITIH3, ITIH4, ITK, ITPKB, ITPR2, ITPR3, IVD, JAK3, JAKMIP2, JCHAIN, JMJD4, JPT1, JRKL, KANK1, KCNA3, KCNJ8, KCTD10, KDM4B, KGD4, KHK, KIF23, KIF3A, KIR2DS4, KITLG, KLC4, KLF12, KLF13, KLF15, KLF9, KLHL6, KLKB1, KLRB1, KLRC4, KLRD1, KLRG1, KMO, KNG1, KPNA2, KRT80, LAIR1, LAIR2, LAMB1, LAPTM5, LARP1B, LAX1, LCK, LCMT1, LCP1, LCP2, LDAF1, LDHD, LEAP2, LECT2, LEPR, LHPP, LIMK1, LIMS1, LIN7A, LINGO4, LIPC, LIPH, LPA, LPAR5, LPCAT1, LPCAT2, LRIF1, LRP1, LRP5, LRR1, LRRC49, LRRC8B, LSG1, LUZP1, LY86, LY9, MAD2L1, MANBA, MAP2K7, MAP4K1, MAP4K5, MAPRE1, MASP1, MASP2, MAST3, MAT1A, MBL2, MBLAC2, MBNL1, MBNL3, MCEE, MCL1, MCOLN3, MEX3C, MFSD11, MGAT5, MGMT, MGST2, MIA3, MICOS10, MIGA1, MIMS2, MKS1, MLKL, MLXIPL, MMAA, MMD, MMP14, MMP7, MMUT, MPC1, MPDZ, MPEG1, MPLKIP, MPND, MPP3, MPST, MPZL1, MRE11, MRPS23, MS4A1, MS4A6A, MSI2, MSMO1, MSN, MSR1, MSRA, MST1, MTA2, MTCH1, MTF2, MTHFD2, MTMR2, MTTP, MYBL1, MYCL, MYLIP, MYO18A, MYO1G, MYOF, MYORG, MZT1, N4BP2L1, NAA40, NADK2, NAT1, NCDN, NCEH1, NCF1, NCF2, NCF4, NCKAP1, NCKAP1L, NCOA4, NCS1, NDC1, NDRG2, NDST1, NDUFA11, NDUFA7, NECAP2, NEDD1, NEDD9, NEMP1, NEU1, NEURL2, NFKBID, NFKBIE, NGRN, NHS, NIPA1, NIPA2, NIPSNAP2, NKG7, NOMO1, NOMO2, NOMO3, NPC2, NPEPPS, NR1I3, NR2F6, NRAS, NRM, NSUN6, NUDCD3, NUDT21, NUGGC, NUP205, NUP93, OAF, OFD1, OGFR, OIP5, OLR1, OR10J5, OR56B1, ORM2, ORMDL3, OSBPL10, OTUD3, P2RY10, P2RY8, PAH, PAK6, PALMD, PANK1, PAQR5, PARP9, PARVG, PAX5, PCBD1, PCBD2, PCK2, PCLAF, PCSK6, PDCD1LG2, PDE7A, PDIA5, PEBP1, PEMT, PET100, PEX11G, PEX5, PFKFB1, PFKP, PGAP3, PGK1, PGLYRP2, PGM2L1, PHF21A, PHF8, PHTF1, PHYKPL, PID1, PIGU, PIGX, PIK3CG, PIK3R1, PIM2, PIPOX, PIWIL4, PJA1, PKD2, PKLR, PKM, PLA2G12B, PLA2G2D, PLAUR, PLEK, PLEKHA2, PLEKHB2, PLG, PLGLB1, PLGLB2, PLIN5, PLOD2, PLPP2, PLPP3, PLPP6, PLXDC1, PMS2, PNMA1, POFUT1, POFUT4, POGLUT3, POLR2B, POLRMT, PON3, POR, PORCN, POSTN, PPIA, PPME1, PPP1CB, PPP1R16B, PPP1R18, PPP1R3B, PPP1R3D, PPP6R2, PPT1, PRC1, PRDM1, PRF1, PRG4, PRH1, PRKCB, PRKCH, PRKCI, PRKCQ, PRMT2IP, PROC, PROX1, PRSS12, PRTFDC1, PSD3, PSD4, PSMB10, PSMB9, PSMD14, PSMG3, PTAFR, PTBP3, PTGFRN, PTGS1, PTMS, PTP4A2, PTP4A3, PTPN22, PTPRC, PTPRE, PUS3, PYHIN1, QSER1, RAB10, RAB11A, RAB11B, RAB23, RAB31, RAB38, RAB8B, RAC1, RAC2, RAD54L, RAD54L2, RAP2B, RARRES2, RASGRP1, RAVER2, RBBP4, RBBP7, RBKS, RBP4, RCC2, RCL1, RCN2, RCSD1, RDH16, RETSAT, RFWD3, RGN, RGS1, RGS10, RGS2, RHOH, RHOQ, RIPOR2, RIT1, RMDN2, RNASE6, RNF123, RNF145, RNF19B, RNF24, RORA, RORC, RPE, RRAGC, RREB1, RTCA, RTN3, RUMY1, RUMY2, RUMY3, RUMY4, RUNX1, RXRA, S100A10, S100A11, S100A6, SAA4, SACK1B, SALL1, SAMD3, SAMD9L, SAMSN1, SARDH, SAT2, SCAP, SCIMP, SCIN, SCNM1, SCPEP1, SCRN1, SDC2, SDC3, SEBOX, SEL1L3, SELENBP1, SELENOO, SELENOT, SELL, SELPLG, SEMA3A, SEMA4D, SEMA4G, SEMA6A, SERPINA10, SERPINA11, SERPINA4, SERPINA6, SERPINA7, SERPINC1, SERPIND1, SERPINE2, SERPINF1, SERPINF2, SERPING1, SF3B3, SF3B6, SFMBT2, SFN, SFXN2, SFXN5, SH2D1A, SH3BGRL2, SHANK3, SHCBP1, SHPK, SHROOM1, SIL1, SIRPG, SKAP1, SLA, SLA2, SLAMF1, SLAMF6, SLAMF7, SLAMF8, SLC12A8, SLC15A3, SLC17A2, SLC1A2, SLC1A5, SLC22A1, SLC22A25, SLC22A7, SLC25A1, SLC25A13, SLC25A2, SLC25A20, SLC25A25, SLC25A39, SLC25A42, SLC26A1, SLC27A5, SLC2A1, SLC2A3, SLC30A1, SLC30A10, SLC35D4, SLC35F2, SLC36A1, SLC37A1, SLC37A2, SLC37A3, SLC38A3, SLC38A4, SLC39A1, SLC39A6, SLC41A1, SLC4A7, SLC50A1, SLC66A2, SLC6A1, SLC6A12, SLC6A8, SLC71A1, SLC71A2, SLC7A2, SLC7A7, SLC8A1, SLC9A1, SLC9A9, SLC9B2, SLCO1B1, SLCO2B1, SLFN12L, SMG9, SMIM19, SMO, SMOC1, SMURF2, SNED1, SNX6, SOAT1, SORD, SOWAHB, SOX4, SOX5, SP140, SPA17, SPATA20, SPATA25, SPATS2, SPIC, SPP1, SPP2, SPRED1, SPRING1, SPRYD4, SPTLC2, SRGN, SRSF10, ST3GAL1, ST3GAL5, ST8SIA4, STARD3NL, STAT1, STIL, STIMATE-MUSTN1, STK17B, STK38, STK4, STPG1, STX11, STX3, STXBP1, STXBP3, SUCO, SUGCT, SULF1, SULT2A1, SUN2, SVIP, SWAP70, SYCP3, SYK, SYNE3, SYNGR2, SYNJ1, TAGAP, TAOK1, TAP1, TARP, TAT, TBX3, TCEANC2, TCF7L2, TCFL5, TCTN2, TEF, TESPA1, TF, TFEC, TFR2, TGFB2, THEMIS, THEMIS2, THRB, TIFAB, TIPE1, TKFC, TLR2, TLR7, TLR8, TM2D1, TM4SF19, TM4SF5, TMC7, TMC8, TMCO6, TMEFF1, TMEM106A, TMEM131L, TMEM144, TMEM147, TMEM165, TMEM167B, TMEM170A, TMEM176A, TMEM177, TMEM205, TMEM220, TMEM267, TMEM50A, TMEM50B, TMEM51, TMEM54, TMEM65, TMEM67, TMEM87A, TMEM87B, TMPRSS6, TMSB10, TMSB4X, TNFRSF11A, TNFRSF12A, TNFSF13, TNFSF8, TOX, TP53BP1, TPM3, TRAF3IP3, TRAF5, TRAT1, TRIM37, TRIM45, TRIM47, TRMO, TRPV1, TSHZ2, TSN, TSPAN1, TSPAN15, TSPAN3, TSPAN9, TST, TTC31, TTC38, TTC39A, TTF2, TTLL11, TTLL7, TTPA, TTR, TTYH3, TUBA1A, TUBA1B, TUBA1C, TWSG1, TYROBP, UBA6, UBASH3A, UBASH3B, UBE2L6, UBQLN3, UBR1, UCP2, UNC93B1, UPB1, UROC1, USE1, USP24, USP33, UTP11, UTP18, VANGL1, VAV2, VCAM1, VEPH1, VEZF1, VMP1, VPS35, VPS41, VPS8, VSIG10, WARS1, WDFY4, WDR45B, WDR47, WIPF1, WNK3, XBP1, XCR1, XPC, XYLB, YJU2, YKT6, YWHAH, YWHAZ, ZBED3, ZBTB16, ZBTB8A, ZC3H10, ZC3H13, ZCCHC17, ZCCHC9, ZDHHC13, ZDHHC7, ZFP69B, ZMPSTE24, ZMYM4, ZNF267, ZNF44, ZNF441, ZNF442, ZNF512B, ZNF532, ZNF554, ZNF563, ZNF713, ZNF831, ZNF90, ZNHIT1

Column: 41467_2021_21804_MOESM5_ESM.xlsx-Sheet1-Supplementary_Data_3_Correlation_of_cytokine_chemokine_genes_with_the_aboundance_of_SAM_MTA_and_T_cell_function
Caption: ρ = 0.444, Spearman correlation test, p = 0.000685 and S-adenosylmethionine (SAM, ρ = 0.4**3**)  Supplementary Data 3
Genes (271): ACKR3, ACVR1, ACVR1B, ACVR1C, ACVR2A, ACVR2B, ACVRL1, AMH, AMHR2, BMP10, BMP15, BMP2, BMP3, BMP4, BMP5, BMP6, BMP7, BMP8A, BMP8B, BMPR1A, BMPR1B, BMPR2, CCL1, CCL11, CCL13, CCL14, CCL16, CCL17, CCL18, CCL19, CCL2, CCL20, CCL21, CCL22, CCL23, CCL24, CCL25, CCL26, CCL27, CCL28, CCL3, CCL3L3, CCL4, CCL4L1, CCL5, CCL7, CCL8, CCR1, CCR10, CCR2, CCR3, CCR4, CCR5, CCR6, CCR7, CCR8, CCR9, CCRL2, CD27, CD40, CD40LG, CD70, CLCF1, CNTF, CNTFR, CSF1, CSF1R, CSF2, CSF2RA, CSF2RB, CSF3, CSF3R, CTF1, CX3CL1, CX3CR1, CXCL1, CXCL10, CXCL11, CXCL12, CXCL13, CXCL14, CXCL16, CXCL17, CXCL2, CXCL3, CXCL5, CXCL6, CXCL8, CXCL9, CXCR1, CXCR2, CXCR3, CXCR4, CXCR5, CXCR6, EDA, EDAR, EPO, EPOR, FAS, FASLG, GDF1, GDF10, GDF11, GDF15, GDF2, GDF3, GDF5, GDF6, GDF7, GDF9, GH1, GH2, GHR, IFNA1, IFNAR1, IFNAR2, IFNB1, IFNE, IFNG, IFNGR1, IFNGR2, IFNK, IFNL1, IFNL2, IFNL3, IFNLR1, IFNW1, IL10, IL10RA, IL10RB, IL11, IL11RA, IL12A, IL12B, IL12RB1, IL12RB2, IL13, IL13RA1, IL13RA2, IL15, IL15RA, IL16, IL17A, IL17B, IL17C, IL17D, IL17F, IL17RA, IL17RB, IL17RC, IL17RD, IL17RE, IL17REL, IL18, IL18BP, IL18R1, IL18RAP, IL19, IL1A, IL1B, IL1R1, IL1R2, IL1RAP, IL1RAPL1, IL1RAPL2, IL1RN, IL2, IL20, IL20RA, IL20RB, IL21, IL21R, IL22, IL22RA1, IL22RA2, IL23A, IL23R, IL24, IL25, IL26, IL27, IL27RA, IL2RA, IL2RB, IL2RG, IL3, IL31, IL31RA, IL32, IL33, IL33R, IL34, IL36A, IL36B, IL36G, IL36R, IL36RN, IL37, IL38, IL3RA, IL4, IL4I1, IL4R, IL5, IL5RA, IL6, IL6R, IL6ST, IL7, IL7R, IL9, IL9R, INHA, INHBA, INHBB, LEP, LEPR, LIF, LIFR, LTA, LTB, LTBR, MPL, MSTN, NGF, NGFR, NOCT, NODAL, OSM, OSMR, PRL, PRLR, TGFB1, TGFB2, TGFB3, TGFBR1, TGFBR2, TNF, TNFRSF10A, TNFRSF10B, TNFRSF10D, TNFRSF11A, TNFRSF11B, TNFRSF12A, TNFRSF13B, TNFRSF13C, TNFRSF14, TNFRSF17, TNFRSF18, TNFRSF1A, TNFRSF1B, TNFRSF4, TNFRSF8, TNFRSF9, TNFSF10, TNFSF11, TNFSF12, TNFSF13, TNFSF13B, TNFSF14, TNFSF15, TNFSF18, TNFSF4, TNFSF8, TNFSF9, TPO, TSLP, XCL1, XCL2, XCR1
